Source: Rummagene, which extracts columns of genes from supplementary tables. Genes are given as human symbols even where the study used another organism, and not in the table's order.

Genes (6): C2, C3, C4A, C5, C6, C7
Column: 41598_2025_Article_11351.nxml-Table_2-Unnamed_0

Paper: PMC12335585
